Paper: PMC9470904
Source: Rummagene, which extracts columns of genes from supplementary tables. Genes are given as human symbols even where the study used another organism, and not in the table's order.

Column: ACEL-21-e13684.nxml--Gene_name
Caption: studies exploring aging and protein expression have employed the SOMASCAN technology (Lehallier et al., **2**)  List of the 15 significant proteins in common between the dataset from this study and the dataset from Lehallier et alAPOMC9CLUCRISP3DAG1FBLN1GGHGPLD1HBG1LYZMMP2MMRN2PLGSERPINA6VCAM1
Genes (15): APOM C9 CLU CRISP3 DAG1 FBLN1 GGH GPLD1 HBG1 LYZ MMP2 MMRN2 PLG SERPINA6 VCAM1

Column: ACEL-21-e13684-s007.xlsx-Sheet1-GeneID
Caption: indicating the complimentary nature of the two technologies. This analysis is reported in Table **S5**  Table S5  Click here for additional data file
Genes (108): AHSG ALDOA ANXA2 APCS APMAP APOB APOE APOL1 APOM AZGP1 C1QC C1RL C3 C4A C6 C8A C9 CA1 CA2 CAT CD44 CDH5 CFB CFH CFI CFL1 CHI3L1 CLU COL18A1 COL6A3 COLEC11 CRISP3 CRP DAG1 DSG2 F10 F2 FBLN1 FCGR3B FCN2 FGA FLNA FN1 GGH GNPTG GP1BA GPLD1 HBG1 HEG1 HP HSP90AB1 HSP90B1 HSPA6 ICOSLG IGFBP3 IGFBP6 IGFBP7 ITIH1 KRT17 KRT18 KRT5 LCN1 LCN2 LDHB LYZ MADCAM1 MAN1A1 MASP1 MB MBL2 MINPP1 MMP2 MMP9 MMRN2 NEGR1 NME1 PCOLCE PIGR PLG PPBP PRDX1 PROC PTGDS QSOX1 S100A6 S100A9 SBSN SELL SERPINA10 SERPINA4 SERPINA6 SERPINC1 SERPINF1 SERPINF2 SERPING1 STOM TF TFRC TGFBI TKT TNXB TPI1 UBB VCAM1 VCL VTN WDR1 YWHAZ
